Source: Rummagene, which extracts columns of genes from supplementary tables. Genes are given as human symbols even where the study used another organism, and not in the table's order.

Genes (1023): A1CF, ABCD1, ABCE1, ABHD13, ABHD17B, ABHD2, ABHD5, ABL2, ABTB3, ACER2, ACVR1, ACVR1B, ACVR2B, ADAM10, ADAM22, ADAMTS18, ADAMTS9, ADAT2, ADCY6, ADGRA2, ADGRB3, ADGRL1, ADGRL2, ADK, AEBP2, AFF4, AGO1, AGO2, AHCYL1, AHR, AJUBA, AK4, AKAP1, AKAP13, ALG13, ALG9, AMOTL2, AMPH, ANGPTL1, ANK3, ANKRD27, ANKRD28, ANKRD44, ANKRD52, ANTXR2, ANXA11, AP1S3, AP3M1, APLN, ARCN1, ARF4, ARFGEF3, ARHGAP17, ARHGAP29, ARHGDIA, ARHGEF12, ARHGEF3, ARHGEF7, ARID4A, ARL14EP, ARL4C, ARMC1, ARMCX5-GPRASP2, ARRDC3, AS3MT, ASAP1, ASTN1, ATAD2B, ATAT1, ATF7, ATG16L1, ATG7, ATOH8, ATP6V1C1, ATP7A, ATP8A1, ATXN1, ATXN7, B3GALT1, B4GALNT1, B4GALT6, BACH2, BAG4, BCAT2, BCL10, BCL11A, BCL2, BCL2L12, BDNF, BEND4, BHLHE22, BHLHE41, BICD2, BLTP3A, BMPR1B, BNC2, BOD1L1, BORCS8, BPNT2, BRMS1L, BRPF3, BRWD1, BRWD3, BTBD9, C1GALT1, C1orf198, C2CD5, C2orf69, C5orf47, C5orf63, C8orf44-SGK3, CACNA1B, CACNA2D2, CACNB2, CACNB4, CADM1, CADM2, CALCR, CAMKK2, CAMSAP2, CAMTA1, CAPN5, CASP2, CAST, CBFA2T3, CBL, CBX2, CCDC88A, CCDC92, CCND2, CCND3, CCNJ, CD164, CD2AP, CD47, CDC27, CDC42BPA, CDC73, CDK6, CDKN1C, CDO1, CDS2, CDSN, CDV3, CELF1, CELF2, CELF6, CELSR3, CEP128, CEP170B, CEP41, CEP83, CEP85L, CERS2, CERS6, CFAP44, CHAMP1, CHIC1, CHL1, CHMP1A, CHMP1B, CHMP2B, CHMP7, CHST1, CHST11, CITED2, CLCC1, CLCN5, CLIC5, CLOCK, CLPTM1L, CLVS1, CNNM2, CNNM3, CNOT6L, COBL, COG3, COL4A4, CORO1C, CPEB1, CRACD, CREB1, CREB3L1, CREB3L2, CREG1, CRKL, CROT, CRTC1, CSAD, CSRNP3, CTDSP1, CTDSP2, CTDSPL, CTTN, CUL5, CXADR, CYB561, CYB5B, CYCS, CYLD, CYRIB, CYYR1, DAZAP2, DCAF10, DCAF12, DCLRE1B, DCUN1D1, DCX, DDAH1, DDHD1, DENND1B, DENND2C, DENND5B, DENR, DEPDC1, DGCR2, DHCR24, DIAPH2, DIO1, DIO2, DIXDC1, DLAT, DNAAF9, DNAJC15, DNAL1, DOCK9, DOK4, DPY19L3, DPYSL5, DR1, DSCAM, DUSP4, DYRK2, EBF1, EBF3, EDC3, EDEM3, EEA1, EFNA5, EFNB2, EGLN1, EGR3, EIF2B1, EIF2S1, EIF3J, EIF4EBP2, EIF5, EIF5A2, ELAPOR1, ELAVL1, ELK1, ELL, ELL2, ELMO1, EML6, ENTPD1, ENY2, EOMES, EPAS1, EPHA3, EPHA7, EPHB1, ERBB4, ERG, ERLIN1, ERO1B, ESRRG, ESYT1, ETF1, EVI5, EVI5L, EYA3, EZR, F13A1, FAM117B, FAM120C, FAM13A, FAM167A, FAM171A1, FAM216A, FAM222B, FAM43A, FAM53C, FAM78A, FAM8A1, FAM91A1, FARP1, FAT3, FBN1, FBXO22, FBXO27, FBXO33, FBXO41, FBXW11, FBXW7, FEM1C, FGD4, FGF9, FIGN, FLNB, FLOT1, FMR1, FN1, FNBP1L, FNDC3B, FOSL2, FOXF2, FOXK2, FOXN2, FOXN3, FOXO1, FOXO3, FOXP2, FOXQ1, FOXRED2, FRMD4A, FRS2, FST, FUT9, FXN, FXR1, FYCO1, FZD3, FZD5, GAB2, GAB4, GALNT2, GAN, GAREM1, GCNA, GCNT1, GCNT4, GDF6, GDNF, GET1, GFPT1, GID4, GIPC1, GIT1, GIT2, GJA3, GJC1, GK, GK5, GLIPR2, GMFB, GNAI3, GNAQ, GNE, GNG7, GPC3, GPHN, GPR137B, GPR173, GPR22, GPR6, GPR85, GPRASP2, GPRASP3, GRB2, GREB1, GRIA1, GRIA3, GRID1, GRIK3, GRM5, GSPT1, GTPBP1, GXYLT1, HAND1, HAS2, HBEGF, HDAC2, HDAC7, HDAC9, HELZ, HES1, HIBCH, HIF1AN, HMGCLL1, HOOK3, HSPA13, HTR2C, HUNK, HYCC2, IBTK, IER5L, IFFO2, IGDCC3, IGF1R, IGF2BP1, IGSF10, IGSF3, IKZF1, ILRUN, INIP, INO80D, INPP5A, INSIG1, INSIG2, INSL5, INSM2, INTS6, IRF2BPL, IRF6, ISL1, ITSN2, JADE2, JAZF1, JMJD1C, JMY, KCMF1, KCNH5, KCNJ14, KCNJ2, KCNK10, KCNMB2, KCNN3, KCTD2, KCTD7, KDELR2, KDM1B, KDM2B, KDM7A, KHDC4, KIAA0408, KIAA0513, KIAA1210, KIAA1217, KIAA1549, KIF3B, KLF13, KLF15, KLF7, KLHDC10, KLHL18, KLHL2, KLHL28, KLHL31, KMT2A, KPNA1, KSR2, KTN1, KY, L1CAM, LARP1, LARP4, LASP1, LCA5, LCOR, LDB3, LGI1, LHX1, LHX3, LIMCH1, LIMS1, LIPG, LMOD1, LMTK1, LMTK2, LMTK3, LONP2, LPP, LRCH2, LRP10, LRRC7, LRRC8C, LSM14A, LUZP1, MACIR, MAF, MAGEL2, MAGI1, MAK, MAP1B, MAP1LC3B, MAP2K1, MAP3K2, MAP3K20, MAP3K3, MAP9, MAPK1IP1L, MAPRE1, MAPRE2, MARCHF3, MARCKS, MAST4, MBLAC2, MBNL2, MBOAT2, MCFD2, MCMBP, MCTP2, MCTS1, MDM4, MEAF6, MECOM, MED1, MED12L, MED14, MEF2C, MEOX1, METTL8, MGAT2, MICAL3, MIDEAS, MIER2, MINDY3, MISP, MITF, MLLT1, MLX, MMD, MMP16, MOB1B, MOB3B, MORF4L1, MORF4L2, MOSPD2, MPP1, MRAS, MRTFB, MTCH2, MTCL3, MTDH, MTSS1, MTURN, MVB12B, MYADM, MYB, MYCBP2, MYO1B, MYO1C, MYO1D, MYO6, MYRIP, MYT1L, N4BP1, NAA50, NABP1, NAGPA, NAMPT, NAP1L1, NAV2, NCKAP1, NEUROD4, NEXMIF, NF1, NFAT5, NHLRC3, NHS, NIPBL, NKX2-2, NLGN2, NLGN4X, NLGN4Y, NMT1, NMT2, NOS1, NOX4, NPM1, NPTX1, NPTX2, NR1D2, NR4A3, NRCAM, NRN1, NRSN1, NSD2, NSD3, NT5DC3, NTN4, NUAK1, NUDT3, NUFIP2, NUMB, NUP50, NUP62CL, NUS1, NYAP2, OAS2, OCRL, ODF2, OGDH, OGT, ONECUT2, ORC4, OSBPL10, OSBPL2, OXCT1, OXSR1, PABIR1, PAFAH1B1, PAFAH1B2, PAIP1, PAIP2, PALLD, PAN2, PAPPA, PAQR5, PAX6, PBX2, PBX3, PC, PCDH8, PCGF3, PCGF5, PCMT1, PCMTD1, PCNX1, PDE7A, PDE7B, PDGFRA, PDIA4, PDK4, PEDS1, PEG3, PFN1, PGAP1, PHAF1, PHF13, PHF21A, PHF21B, PHF8, PHIP, PHLDB1, PHLDB2, PHYHIPL, PI4K2A, PID1, PIK3AP1, PIK3R1, PKN2, PLCH1, PLD1, PLEKHG3, PLEKHM1, PLOD2, PLPPR4, PODXL, POGLUT3, POLR3G, POU2F1, PPIL1, PPM1A, PPM1E, PPM1H, PPP1R11, PPP1R13B, PPP1R13L, PPP1R2, PPP1R9A, PPP1R9B, PPP2R3A, PPP3CA, PPP3R1, PRC1, PRDM1, PRDM16, PRELID3B, PRIMA1, PRKAA2, PRKAR1A, PRKCE, PRKD1, PRM2, PRRG3, PRRT3, PRTG, PRUNE2, PTAR1, PTCHD1, PTGER3, PTGR3, PTP4A1, PTPRE, PTPRN2, PURA, PYGO2, QKI, QSER1, RAB10, RAB22A, RAB23, RAB27A, RAB2A, RAB35, RAB3B, RAB3GAP2, RAB40B, RAB6B, RAB8B, RABGAP1, RABIF, RAC1, RAD23B, RALB, RALGAPB, RALGDS, RALGPS1, RALGPS2, RAPGEF5, RARG, RASA1, RBBP4, RBM5, RCC2, RCOR1, RDH11, RDX, RECK, REEP1, REPS2, RERE, RET, RETREG1, REV1, RFTN1, RGS17, RHOBTB1, RHOQ, RHPN2, RICTOR, RIMBP2, RIMS3, RMND5A, RNF139, RNF183, RNF222, RNF44, ROBO1, ROCK1, RP1L1, RPRD1B, RPS10-NUDT3, RRAGA, RSU1, RTN4, RUNDC3B, RWDD4, S100PBP, S1PR2, SAMD12, SAMD4A, SAMTOR, SANBR, SAR1B, SC5D, SCML4, SCN1A, SCN2A, SCN3A, SCN9A, SCNN1G, SDC1, SDC2, SELENOI, SEMA3C, SESN2, SETD7, SEZ6L, SEZ6L2, SFXN5, SGK3, SGMS1, SGMS2, SH2D1A, SH3BGRL, SH3BGRL2, SH3BGRL3, SH3BP1, SH3BP4, SH3BP5, SH3GLB2, SH3KBP1, SHANK2, SHC4, SHISA9, SIK2, SINHCAF, SIRAL2, SKAP2, SLC12A2, SLC12A6, SLC16A9, SLC18A2, SLC1A1, SLC1A2, SLC22A23, SLC22A3, SLC22A5, SLC23A2, SLC25A1, SLC2A8, SLC30A1, SLC31A1, SLC33A1, SLC35A1, SLC35A2, SLC35B4, SLC35G1, SLC39A1, SLC39A13, SLC39A9, SLC44A2, SLC44A5, SLC4A7, SLC6A6, SLC6A9, SLC7A14, SLC7A8, SLC9A2, SLCO3A1, SLITRK2, SLITRK4, SMAD1, SMAD7, SMCR8, SMG5, SNAP23, SNX17, SNX18, SNX29, SNX30, SOCS7, SORCS1, SORT1, SOS1, SOX11, SOX2, SOX5, SOX6, SP3, SP8, SPAG1, SPAST, SPATS2L, SPEN, SPIN1, SPIN3, SPIRE1, SPRY3, SPRY4, SPSB4, SPTSSB, SRSF6, SS18L1, SSH1, SSH2, ST6GAL1, ST6GALNAC3, ST8SIA1, ST8SIA3, STAG1, STAM2, STARD13, STK10, STK17A, STK35, STK36, SUN2, SYNCRIP, SYNE2, SYPL1, TACC1, TAF15, TAF4, TAF4B, TAGLN3, TAOK1, TAPT1, TAT, TBC1D22A, TBL1X, TCF19, TCF7L1, TCF7L2, TEAD1, TENM4, TES, TET2, TFRC, TGFBI, THBS2, TIAM1, TLR6, TMED10, TMEM106A, TMEM115, TMEM127, TMEM145, TMEM150C, TMEM170B, TMEM181, TMEM184A, TMEM198, TMEM245, TMEM248, TMEM41A, TMEM47, TMEM50B, TMEM68, TMEM86A, TMOD2, TMPO, TNFAIP8, TNFSF11, TNFSF15, TNK2, TNPO1, TNRC6A, TNRC6B, TNS1, TNS3, TOB1, TOPBP1, TOPORS, TOX, TOX2, TOX3, TP53INP1, TP53INP2, TP73, TPD52, TRIB3, TRIM39, TRIM66, TRIQK, TSKU, TSN, TSNAX, TSPAN14, TSPAN4, TSPAN9, TTBK2, TTC14, TTYH3, TUB, TXNL1, UBE2H, UBE2K, UBE2L3, UBE2R2, UBE2W, UBE3C, UBN2, UBR1, UCK2, UNC13A, UNC13C, UNKL, USH2A, USP13, USP15, USP5, USP6NL, UTY, VAMP3, VANGL2, VAT1, VAT1L, VAV2, VCL, VEGFD, VEZT, VGLL3, VHL, VLDLR, VPS13D, VPS36, VPS53, WASF2, WDR47, WDR76, WDR82, WFDC9, WIPF1, WIPI2, WNT16, WSB1, XKR4, XPR1, YAF2, YES1, YWHAG, ZBTB37, ZBTB41, ZBTB44, ZBTB8A, ZC2HC1C, ZC3H6, ZCCHC14, ZCCHC3, ZDHHC15, ZDHHC2, ZDHHC5, ZEB2, ZFAND4, ZFAND5, ZFC3H1, ZFP3, ZFP30, ZFP36, ZFP36L1, ZHX1, ZHX2, ZIC2, ZIC3, ZMPSTE24, ZMYND12, ZNF2, ZNF24, ZNF280B, ZNF398, ZNF532, ZNF572, ZNF697, ZNF704, ZNF71, ZNF831, ZNRF1, ZSWIM5, ZYG11B
Column: 12867_2018_118_MOESM3_ESM.xlsx-bta-mir-182-Additional_file_3_Bovine_target_genes_of_bta-mir-182_sheet_1_bta-mir-183_sheet_2_and_bta-mir-338_sheet_3
Caption: were predicted by TargetScan 6.2 (http://www.targetscan.org/vert_61/). From the list of target genes (Additional file **3**)  Additional file 3. Bovine target genes of bta-mir-182 (sheet 1), bta-mir-183 (sheet 2), and bta-mir-338 (sheet 3)

Genes (365): AAK1, ABAT, ABCA1, ABCB10, ABHD13, ABI2, ABRAXAS2, ACER3, ACVR2B, ADGRL1, AFF4, AGO2, AGPAT5, AJAP1, AKAP12, ANKMY2, ANKRD13C, ANKRD50, AP3M1, ARHGAP18, ARHGAP21, ARHGAP26, ARHGEF37, ARID4B, ARPP19, ATL2, ATP13A3, ATP2B4, ATP2C1, ATRN, AUTS2, BACH2, BCL11B, BMI1, BNC2, BRMS1L, BTG1, C8B, CACNA1E, CALN1, CAMK2D, CCDC43, CCND2, CDK5R1, CELF1, CELF2, CELF6, CELSR3, CEP170B, CERS6, CFL2, CHD2, CILK1, CLIC4, CNBP, CNOT6, CNOT6L, COMMD3-BMI1, CPEB1, CPEB2, CPM, CREBRF, CSNK1G1, CTDSP1, CTDSPL, CUX1, CYYR1, DAGLA, DCX, DGCR2, DLGAP2, DTNA, DUSP10, DUSP4, ECPAS, EEA1, EEF2, EI24, ELAPOR2, EML4, ENAH, ENY2, EPHA4, ERBIN, EREG, ERP44, EVI5, EXOC8, EZR, FCHO2, FHDC1, FIGNL2, FLRT3, FNDC3B, FOXN2, FOXO1, FOXP1, FRMD6, GALNT6, GATAD2B, GCLM, GMFB, GNAQ, GNB1, GNG12, GNG5, GPAM, GPCPD1, GPR173, GPR3, GSE1, HAPSTR1, HECW2, HLF, HS3ST1, ICA1, IDH2, IGFBP5, INO80D, INSIG1, IPPK, IRAG1, IRF1, IRS1, ITGB1, ITGB8, JADE2, JHY, JPT1, KANK1, KCNJ14, KCNK10, KCNK2, KCTD15, KHDRBS2, KIF2A, KLHL28, KLHL3, L2HGDH, L3MBTL3, LHFPL2, LMO3, LRP6, LTN1, MACROD2, MAL2, MAP3K2, MAP3K4, MAP4K5, MAP7D2, MAPK8IP1, MARK2, MBNL1, MBNL3, MDM4, MED1, MED12L, MED13, MEF2C, MORC3, MRC2, MRTFB, MTDH, MTMR6, MUC15, MXD4, MYO1B, MYO5B, N4BP2, NCK2, NCKAP5L, NCOR1, NCS1, NEFL, NFE2L1, NKAPD1, NKTR, NKX2-3, NPAS3, NR3C1, NR4A2, NRG1, NRP2, NRXN3, NTN4, NUFIP2, OCLN, OSBPL8, PALM2AKAP2, PAM, PANK3, PCDHGA1, PCDHGA10, PCDHGA11, PCDHGA12, PCDHGA2, PCDHGA3, PCDHGA4, PCDHGA5, PCDHGA6, PCDHGA7, PCDHGA8, PCDHGA9, PCDHGB1, PCDHGB2, PCDHGB3, PCDHGB4, PCDHGB5, PCDHGB6, PCDHGB7, PCDHGC3, PCDHGC4, PCDHGC5, PCGF5, PCLAF, PCTP, PDCD4, PDE4D, PDGFD, PFN2, PGRMC2, PHF3, PHF6, PIM1, PKD2, PKNOX2, PKP4, PLAG1, PLAGL2, PLCXD3, PLEKHA5, PLPPR2, PODXL, POGLUT1, POPDC1, PPM1E, PPP2CA, PPP2CB, PPP2R2A, PPP2R5C, PRKCA, PRKCI, PSEN2, PSMA5, PTCH1, PTDSS1, PTPDC1, PTPN4, QKI, RAB21, RAB8B, RAD50, RALA, RBMS1, RCN2, REV1, RHOB, RHOBTB1, RHPN2, RIMBP2, RNF138, RNF157, RNF2, ROBO2, RORA, RORC, RPS6KA3, SAFB, SAMD4A, SAP30L, SCN2A, SCYL3, SERBP1, SERP1, SESN1, SGCB, SH3BGRL2, SHOX2, SIDT2, SIK3, SIN3A, SLAIN1, SLC1A2, SLC25A36, SLC35A1, SLC44A1, SLC6A6, SLC8A2, SLITRK1, SLITRK3, SMAD4, SMCO4, SMIM8, SMPD3, SNX1, SNX13, SOBP, SOCS6, SP2, SPCS2, SPOPL, SPRED1, SPRY2, SPRY3, SPTBN1, SREK1IP1, SRSF11, SRSF2, STC1, STK38L, STXBP4, STYX, SVEP1, SYT1, TAB3, TAOK1, TCEANC2, TCF12, TCF4, TCF7L2, TEAD1, TET1, TET3, THSD7A, THSD7B, TMED7, TMEM150A, TMEM184C, TMEM200B, TMPO, TMSB4X, TMSB4Y, TNRC6B, TPM1, TPM3, TRIM2, TTC7B, UBE2H, UBXN2B, UNC13B, UNC5D, USF3, USP2, VANGL1, VPS37A, VPS37C, VSX2, WDCP, YOD1, YPEL5, ZC2HC1A, ZDHHC6, ZDHHC9, ZEB1, ZEB2, ZFAND5, ZFPM2, ZFYVE26, ZHX3, ZIC3, ZMYM2, ZNF148, ZNF292, ZNF592, ZNF770
Column: 12867_2018_118_MOESM3_ESM.xlsx-bta-mir-183-Human_ortholog_of_target_gene

Genes (277): AAK1, ACER3, ACTR2, ADAM17, ADAMTS15, ADAMTS18, ADAMTS6, ADGRA2, AKAP12, AMOTL2, ANKRD52, AREL1, ARGLU1, ARHGAP32, ARHGAP42, ARHGEF10L, ARHGEF11, ARK2N, ARL5A, ARMCX3, ATG9A, ATP10D, ATXN7L1, ATXN7L3, ATXN7L3B, AZI2, BBX, BCL2L15, BNIP5, C17orf75, CACNB4, CADM2, CALD1, CALU, CAMK2A, CAMK2G, CAMTA1, CAPN5, CAV1, CBFB, CBL, CCDC126, CDV3, CEP85, CHL1, CNBP, CNOT6, CNRIP1, COL1A1, COPS2, CPEB3, CPLX2, DAB2IP, DCAF12, DCUN1D3, DES, DGKB, DIPK1A, DUSP16, DVL3, EFNA5, EIF4E3, ELAPOR1, EN1, EPB41L1, ESYT2, ETS1, EYA3, FAM135B, FBXO30, FBXO32, FBXO33, FBXW7, FGD1, FGF7, FGFR2, FGFRL1, FKBP1A, FRS2, FTSJ1, FUT4, GALNT10, GGCX, GIPC2, GNG12, GTPBP3, HAPLN1, HELZ, HEXIM1, HIF1AN, HIVEP2, HMOX2, HNRNPA2B1, HOXA3, HSPA12A, IDE, INPP5B, IREB2, IRS2, JDP2, JOSD1, JPT1, KCNA4, KIAA1549L, KRT86, LARP4, LGALSL, LGI2, LMO3, LMTK1, LPIN1, LRCH4, LRRC59, LRRC7, LRTOMT, LUC7L2, MACC1, MAF, MAFB, MAP1A, MAP3K2, MAP3K3, MAP6, MARCHF3, MBD1, MECOM, MED26, MEF2C, MIDEAS, MORF4L2, MSL2, MTDH, MTMR9, MTUS1, MXD1, MYT1L, N4BP2L1, NFIA, NHS, NHSL1, NNT, NOL4, NOVA1, NRP1, NUFIP2, NXPH3, OSBPL3, PANK1, PAPPA, PARVA, PCBP1, PCGF3, PDIK1L, PELI3, PGR, PIGO, PKD2, PKNOX1, PLA2G3, PLCXD3, PLD3, PLN, PLXND1, POLR3A, PPP1CB, PPP1R16B, PPP1R1A, PPP1R3F, PPP4R1, PRKCG, PTGR3, PTPRT, RAB14, RAD51D, RAPH1, RBBP5, RBMS3, RCSD1, RGS6, RGS7BP, RLIM, RNF114, RNF144A, ROBO2, RPH3A, RRM1, RTL6, RUNX2, RUSC2, SALL1, SEC61A2, SEMA6A, SEPSECS, SERINC5, SF3A3, SGK1, SH3PXD2A, SLC30A4, SLC30A7, SLC35F5, SLC6A15, SLCO3A1, SMAD4, SMARCC1, SNX18, SNX30, SOX4, SOX6, SP6, SPHK2, SPTSSB, SREK1IP1, SRGAP3, SRSF2, STYX, SULT4A1, SV2A, SYN2, SYVN1, TACC1, TAF1, TANC2, TAT, TBC1D1, TBC1D8, TENT4B, TERF2, TET3, TGFBR1, TGOLN2, THSD4, THSD7A, TIA1, TIMP2, TLR4, TMEM229B, TMEM255A, TMEM33, TMPRSS2, TNN, TNRC6B, TOMM70, TP63, TPM3, TPM4, TRAF3, TRIM33, TSHZ2, TSKS, TSPAN31, UBE2G1, UBE2Q1, UBE4A, UBFD1, UPK1B, USF1, USP7, VAMP2, VAPB, WAPL, WDFY4, WDR82, WNK1, YBX3, YRDC, ZBTB10, ZBTB18, ZBTB39, ZBTB43, ZBTB5, ZBTB7B, ZDHHC18, ZDHHC21, ZFAND3, ZFHX4, ZNF609, ZNF652
Column: 12867_2018_118_MOESM3_ESM.xlsx-bta-mir-338-Human_ortholog_of_target_gene

Paper: PMC6317189
